Source: Rummagene, which extracts columns of genes from supplementary tables. Genes are given as human symbols even where the study used another organism, and not in the table's order.

Genes (31): IDH3G NNT TXN2 PRDX5 GSTP1 GSTK1 SOD2 GPX8 IDH2 GPX4 GSTM2 ME3 TXNRD2 GSTM4 GPX5 GSR IDH3B CAT GLRX3 IDH1 GLRX2 GSTA1 GPX7 GPX3 GLRX5 IDH3A ME2 GPX1 PRDX3 GPX2 ME1
Column: 13024_2024_702_MOESM2_ESM.docx-0-Gene

Paper: PMC10797952
